Paper: PMC9902342
Source: Rummagene, which extracts columns of genes from supplementary tables. Genes are given as human symbols even where the study used another organism, and not in the table's order.

Column: mmc1.docx-0-Cytokine_Receptor
Caption: Multimedia component 1
Genes (10): CXCL10, IL10, CSF3, IFNG, CCL2, CCL3, IL2, IL4, IL6, IL7

Column: mmc1.docx-0-Cytokine-interacting_Protein
Caption: Multimedia component 1
Genes (39): IL10RB, LIF, PIK3CA, TNFRSF1A, CCL2, CXCL8, JUN, FOXP3, PIK3R2, PDGFRA, IL9R, IRF1, IL4R, ETV5, IFNGR2, IDE, CSF3R, ATF2, HMOX1, RUNX1, CBL, STAT1, MMP2, RELA, NFATC2, MAPK1, PDGFRB, STAT3, MAPK14, CEBPB, JAK1, DNAJA3, CCR2, FOXO1, IL18, STAT4, IL12B, HGF, SHC1
